Paper: PMC12886974
Gene lists read by software from the paper's tables and supplementary files (Rummagene). Names were converted to human gene symbols, whatever the organism studied; row order is not kept.

Column: 41467_2025_67449_MOESM1_ESM.pdf-3-Reduced_beta-cell
Genes (7): DDX42, MAP3K3, DCAF7, RNF13, PCBD1, STRADA, LIMD2

Column: 41467_2025_67449_MOESM2_ESM.xlsx-Supplementary_Data_1-Unnamed_2
Genes (13): BDNF, BMAL1, DNM3, ACE, ABO, AZIN1, PIGC, ADAMTS9, AUTS2, RGS17, CITED2, MRAS, ZBTB38

Column: 41467_2025_67449_MOESM2_ESM.xlsx-Supplementary_Data_1-Unnamed_16
Genes (45): TCF7L2, H1-7, BMAL1, KLF14, CDKAL1, HAUS6, MTNR1B, OR5B12, SLC22A3, ADAMTS9, HOXC4, UHRF1, ZFHX3, AZIN1, ZC3H11B, GTF2I, JAZF1, ADRB1, NYAP2, PRKD1, LCORL, LAMC1, RGS17, KDF1, ABO, ZBTB38, BDNF, FTO, ADCY5, SGIP1, BEND7, STEAP2, PNKD, MSRA, FAF1, TET1, PDGFC, KDM4B, ACE, AUTS2, PEPD, ADAMTSL3, MRAS, ARVCF, NDUFAF6

Column: 41467_2025_67449_MOESM2_ESM.xlsx-Supplementary_Data_3-Unnamed_4
Genes (924): NSUN3, TMEM44, LMF1, PALLD, TNS1, MERTK, CDKL2, PIEZO2, ZFAT, STK39, AGPAT4, PCBD1, UNC5D, NT5C1B, FHL2, OSBPL7, SGIP1, FAM174B, ABHD17C, SLC14A2, SGCZ, RNF130, SORBS3, ACSL1, STK38L, LIG3, CNEP1R1, DTNB, QKI, PTP4A1, CHRM2, ASB13, CCDC9B, TP53INP1, FYN, PRSS50, ZNF652, APIP, ADORA1, FOXD1, IRX1, CDC123, GATA2, HOXC4, MSRA, SEMA4A, MYO1E, CREB3L1, SMARCC1, RAMP2, OR51E1, GLIS3, LCORL, ERLIN1, UBE2D3, PDP2, ASXL3, BBIP1, PNPT1, DBH, UBE2E3, SAMD4A, DDC, ACTA2, MORC3, OBI1, SLC30A5, ZNF208, FNDC1, NSD1, ARHGEF12, TCF4, REV3L, ADCY9, AKAP13, TASOR, ANK1, DAZAP1, PLCD3, CTAGE1, TET1, CCDC30, SLC38A9, SLC7A5, ZNF423, CAPRIN1, WSCD2, HFE, TRAF3, NCOR2, CAMK2G, TBX20, PIAS1, EBF1, NUAK1, ODF2L, TNRC6A, MOB1B, UMOD, ADGRL3, SENP2, DDAH1, GLRA1, LINGO2, AP3S2, JAG1, C11orf24, PGR, NOS1, HSPA12A, FAF1, SYNPO2, NIBAN2, IRF6, GRID1, LRRC10B, AKR1B10, ULK4, SLC22A7, ADAMTS7, PFKFB2, HSPA4, TARS1, YEATS2, BRD1, SPATS2L, DCDC1, MTAP, VPS11, INPP5A, SUPT6H, HMGB1, TCF7L1, SKI, COL4A4, PELO, ACE, SPHKAP, CEP164, KCNK16, C1orf21, CDKN1A, TLE1, SUGCT, SCN2A, AHRR, SPRY2, ZFP64, GDF6, CLEC16A, SV2A, GPATCH2, ARL14EP, CADM2, KAT2B, MRC2, RASEF, LHFPL3, SLC8A1, RAPGEF5, TM6SF2, NEUROG3, IRX3, AGT, JMJD1C, MN1, ARVCF, CRTC1, APOB, TRIP12, LTK, LTBP2, ICOS, AZIN1, CLPB, HOXB7, PRDM1, MCPH1, COL9A3, ZC3H13, PREX2, SOX6, ANK3, RNASEH2B, DNM3, AFAP1, SLC24A3, IGF1R, AKAIN1, CCM2, LARP1B, BANK1, CRACR2B, BANP, NUS1, PROM1, OPRM1, DIO3, PTEN, STAU2, ADAMTS9, JCAD, JARID2, SETBP1, DNAH7, OLFM4, CCDC88B, DENND2B, ENPEP, CAMTA1, PLEKHG1, SDCCAG8, DGKH, C4orf33, PBX3, RSPO3, NHSL3, HS6ST3, EYA1, TOP3A, TASOR2, CASZ1, CDK6, LMO1, PAX8, NOTCH2, GAB2, AUTS2, FIBCD1, HSF2, NFATC2, ZNF799, ANKRD28, PRIM1, LRRC74A, SUPT3H, SIPA1, BMPR2, FNDC3B, SLC7A2, EPB41L2, CDKN1B, SCD5, ACTN1, HLA-DQB1, NOS3, AKR1A1, TGFBR3, NEDD4L, SREK1, PIK3CG, GNPDA2, ADO, FBXL19, H1-7, PURG, SEC23IP, ZNF100, RDH14, SCAI, MDM4, FOXO3, CCDC197, TFCP2L1, CRHR2, ATG7, ACOX1, TTN, ESR1, GPR20, TOM1, GIPR, ELP3, ZNRF3, GARRE1, CAND1, SLC35F1, BCAS3, KLHL29, C1QTNF7, RAB3C, NRG4, NUCB2, DLEU7, GDF5, HSD17B12, BTRC, LHFPL2, NACA, COPRS, MAPK4, CCDC33, SMOX, AEBP2, EVA1C, LRP1, YTHDF2, CMSS1, GRM4, USP3, SRGAP2, ADRB1, AOPEP, PHACTR4, USP49, TGFB2, IRF5, SGMS1, ADM, ELAVL2, MAP3K20, MAEA, KANK1, ARL15, ATP10A, TFAP2B, WAC, OAF, MED23, THSD7B, FCGRT, USP34, UBAP1, PKN2, WNT4, ALDH8A1, MED13L, OR5B17, HAS3, TDRD5, RDH10, PLCE1, HTRA1, ZNF516, WNT8A, KIF15, UBE2E2, SLX4IP, DRC2, BUD13, PRDM5, PRC1, COL27A1, MED27, SPRY4, NRXN3, NUDT3, BTBD3, DACH1, NRXN1, SNX31, TSHZ3, PNPLA3, RARRES2, SNX19, DGKB, SLC41A1, IPO9, HEATR5B, COL15A1, RBPMS, ATP2B1, CCDC68, ARHGAP29, SETD6, RGS6, CHIC2, CDH13, PRKD3, IGFBP7, KANK3, ZCCHC2, CNTN2, COG5, PRPF40A, CYP2C19, FBRSL1, SLIT2, NFAT5, PTGFRN, VCL, SETD5, ZNF618, TLE4, GTF2B, FBXO33, POC5, SLX4, CACNA2D2, SLC4A10, NOL4, TBL1XR1, PCDH9, CCNE1, BRD3OS, UNC79, ZMIZ1, CNRIP1, SNRNP70, ZNF467, KIF26A, HTR4, KLHL38, CABCOCO1, FGD5, KIAA1755, MYH6, GALNT3, ZSWIM2, JMY, NOTCH3, GJA1, SLC4A1AP, PLCB1, JPH2, EVA1B, STK35, WNT3A, UBE3C, FXYD2, RAD52, ABCC9, ADAMTSL3, POLN, ZHX3, TSEN15, HHEX, QSOX1, SLCO4A1, CDC14C, TFAP2D, DPEP1, ETV1, GSDME, SLCO3A1, SOX5, FGFR2, KDM3A, RGMB, ID4, GMDS, PLEC, GPATCH8, HNF4A, LATS2, ZC3HC1, IKZF2, WBP1L, RRN3, TRAPPC9, ANO1, CSNK1G3, ZNF804A, PPP2R2D, ABCC5, TMEM219, BCAR3, ELAVL3, LIMK1, OSR1, LIMD1, MCM9, ZFHX3, SPSB1, EPB41L4B, CYP17A1, PTK2, LDHB, RGS17, CENPW, STXBP5, PLCXD2, FAIM2, NTN4, PDGFC, FGF5, AMH, KBTBD6, PRKCE, ZNF239, CLDN23, SHQ1, TMEM87B, FGR, NNT, GPR26, THADA, TMEM106B, NFKBIA, HAUS6, ACVR2A, ODAD2, KLF7, ARHGEF26, MBNL1, OLA1, ZFP36L1, CDK5RAP1, DMRT2, PPP2R5E, PHACTR1, IER5L, SLC20A2, BEND7, PRR20A, MXRA7, ADCY3, UBAP2L, ZNF703, APOLD1, GRM7, HOXA3, PML, ZBTB26, RBM26, CGGBP1, TPCN2, PLEKHA1, STIM2, DMRTA1, MTNR1B, ZBTB20, PPHLN1, RIT2, LRRC1, ABCB10, DEPDC5, CTTNBP2, DYNLRB1, KCTD8, LETM2, CCT6A, ATP12A, FOXC1, FAM186B, ETS1, BCL2, CACNA1D, SCN10A, CCN1, ELL, STAB1, RMC1, PDE8A, RNF207, RIN3, PAPPA, TSNARE1, YAP1, COLEC11, ATXN7, TRIM13, SLC7A1, WDR1, GBA2, TNS3, GYPC, MXD3, ANKUB1, ZNG1A, MARK3, ZC3H4, AOAH, YES1, FOXO6, LCA5L, ST6GAL1, ZBTB10, ZBTB7A, ZEB2, ACVR1C, CD160, UBASH3B, TTC28, TMEM108, RBMS3, FBN1, PROCR, SLC4A7, STK31, TCF12, FRAT2, PHIP, CRK, PREX1, BNC2, CRB1, MKLN1, HIVEP3, BMAL1, STN1, RERG, POU2F1, FAM227B, SEC16B, ATP8B4, ZNF236, FOXN3, IL6, HNF1A, PLPP3, GDF10, CACNA1C, WFS1, SOAT1, CUL1, ADAMTS8, RNF126, ADCY5, CYBRD1, PARD3B, CENPP, BCL2L11, RASGRP1, HAT1, LIPC, ZNF638, LRBA, CACNB2, TAFA2, KSR2, MEF2A, EPO, HIVEP2, COL6A1, PRKCA, MLF1, PPL, TNKS, TRMT10C, ATP8B2, OSGIN2, TRPS1, WASF3, SYCE2, SPIB, TFRC, TSHZ1, RRP1B, ERAP1, EXOC6B, ARPP21, TOX, KLHL42, TBCE, PDLIM5, RBMS1, TNS2, FBXL17, CFDP1, EGFL7, PLXND1, SHROOM3, DPYSL2, CTNNA3, NCALD, DIP2A, RNF6, EBF2, LEPR, SYT1, ITGA9, CERS5, GRIN2B, RXFP2, MC4R, PCGF3, TSPAN8, WT1, CDK17, CELA2A, DUSP16, KCNB1, TSPAN14, PPP4R2, CASR, MXI1, FOXK1, PDE11A, PDZRN4, KL, SMOC2, PDE5A, HDAC9, INSR, MARVELD3, SNX6, SZT2, UBE2I, CACNA2D3, PIK3R3, SLC39A8, C1GALT1, SHOX2, SYT10, TRANK1, CPS1, MAP2K7, NELL1, GCKR, CPNE4, NHSL1, BRAF, GLI2, TBX2, ATXN2, LRRC69, RREB1, PCDH17, CDH7, ARHGAP15, CTBP2, MSI2, LIN54, MEOX2, DNAJB4, SSPN, BMPR1B, PSMG2, FGGY, MTOR, YTHDF3, SGCD, CDC25A, TRPV5, SVEP1, XPR1, EDN1, DOT1L, CDKAL1, EEPD1, STARD6, NPC2, PLK2, PPM1A, TMEM165, TSHZ2, FN1, PSAT1, STAG1, PI16, NFIB, KCNQ5, VPS54, CHD2, PTPN9, FGF8, CMIP, KLF2, NLGN1, BIN3, NOX4, UHRF1, BNIP1, GINS2, ZAP70, DENND2A, HEY2, MMP14, CTNNB1, SIRT1, L3MBTL2, RYK, NEGR1, SBF2, PRDM6, PLEKHH1, PAX2, MAP2K5, FTO, PRKAG2, SULT1C3, SLC12A8, CLN8, STXBP6, STAM2, MTRFR, PKD2L1, EPC1, NKD1, CDYL2, ZMYND19, CDK14, RGL3, MTF1, ZFAND2A, SPTBN4, KANSL1, EML6, MAML2, KLB, TNRC6B, ROBO2, FARP2, SLC25A47, MEX3C, PDE1A, TERT, ART3, PRKD1, MAGI2, HDAC4, PHF13, FBLN5, FAM193A, MECOM, TM6SF1, TENT5C, ARHGAP12, KIF2A, UMODL1, GABRA2, GDF2, YY1, APOH, CREB5, TMEM107, PYY, ARID5B, WDR7, HPSE2, PLEKHA7, FOCAD, FSD2, L2HGDH, TCF3, NEK6, IL34, CKAP5, MLLT3, CWC27, TRIM63, FERMT2, PHF19, KCNK3, PIP5K1B, KLF5, WDR90, LIN7A, G6PC2, TEX29, PGM1, MRPS31, ERBB4, GSAP, ACTBL2, PHC2, PPP1R1C, MCF2L, TAT, PRDM16, LRCH1, FOSL2, PLEKHM3, C12orf75, RBFOX1, USP44, MAST4, AKAP6, NEMP2, OGFRL1, TNFAIP6, VMP1, PRICKLE1, PTPRD, GIP, GUCY1B1, ANO6, BDNF, SWAP70, CD34, ARMH3, RTN4, AGBL4, POM121C, GOSR2, PLXNA4, RGMA, RFX3, LPL, IGF1, ARHGEF25, LAMA1, FAM168A, TM4SF4, DLG1, CTBP1, FGD6, MAML3, CITED2, SIDT1, SLC22A3, MACF1, MEIS1, MYO16, ATAD5, ITGA1, PLXNB2, CEP120, LTBP3, CHD4, PDE3A, MNAT1, PKHD1, ASTN2, TET2, APOE, GRB10, ZSCAN2, COL21A1, ARAP2, BCKDHB, MECR, MYCN, TMEM18, TTLL6, CYP27A1, MGAT1, TMEM239, ARIH2, PCSK1, PHTF2, KDF1, NME9

Column: 41467_2025_67449_MOESM2_ESM.xlsx-Supplementary_Data_5-Unnamed_2
Genes (1098): MROH1, STAG3, FZD2, CHPF2, CRHR2, KLHL42, DDX42, COA8, SECISBP2L, SCN1A, LIF, EML2, MRAS, XKR6, SMIM45, C9orf43, DHRS13, SERPINA3, GCKR, NOCT, KREMEN1, ZNF148, QRSL1, CAMSAP3, IRF2BP1, NYAP1, SAXO1, DMGDH, PPARG, RSRC1, SFXN2, NRBP2, MAFA, RFT1, NOP58, INPP5F, SACK1H, RASGEF1B, TRIM59, FADS2, TYRO3, BMP8A, GALNT3, TFRC, THAP3, TUBG2, LAMB2, CCDC197, CCDC12, KAZALD1, VPS11, YEATS2, CEBPZ, MYEOV, GDPD3, CHUK, STAT5A, TRPS1, TNIK, TNRC6B, UBE2Z, PRDM8, ADRA2A, DENND5A, USP1, POGZ, RPP25, ZNF268, CEP68, CRTC1, SHLD2, VDAC3, CYP2C9, FBXL22, LRP6, CITED2, DNAH17, SLC9B1, BCS1L, MRPS33, MANBA, GPAT4, TIMM44, PPP4R2, HOGA1, PRR29, KCNH6, PBX3, MLX, OR10AD1, POLR2J2, SAE1, MADD, HOOK2, AKR1B15, STRADA, AGAP5, HMG20A, IQCH, MAP6D1, SMCR8, ALDOA, OSBPL11, PDILT, ALPK3, EXOSC6, SLC39A13, RAD51, POC1B, COG5, GIMAP8, ETV1, PLCD3, NDUFAF6, PLEKHG1, XRCC3, SRGAP2, C1orf54, TSHZ2, MSANTD1, TMEM150C, REPIN1, METTL6, NAV1, YES1, UNC119B, UBE2I, SCX, HYAL1, HADHA, AKAP19, FBLN7, C12orf43, CYP1A1, SLX1B, AOPEP, ITGA9, GGT7, SLC20A2, SMARCD2, SKOR1, ATP1B2, ARHGAP1, SYNDIG1L, ATP5MC1, CENPS, DCDC1, EVL, PYROXD1, USP36, STRBP, BDH2, PLEKHA1, BRD3OS, NUS1, POFUT4, BHLHE41, SEC31B, LMO4, SIN3A, MED8, SLC37A4, HYAL3, CCDC62, MTNR1B, BDNF, RCC1L, KCNH2, BLOC1S2, GNB2, GCA, IFFO1, RPS6KC1, NOLC1, SULT1A4, PMPCB, DNAJC11, MST1, GCNT4, BOP1, SHOC2, CHMP3, RPL13, RBBP5, BMP3, THRAP3, UBE2D3, ATG7, GIPR, H2BC18, BAIAP2L2, SH2B1, PUS1, ZNF707, PREB, MRGPRF, USP53, IMMP1L, N4BP2L2, CSTB, ITGB6, PYGM, RPL7L1, FRAT2, STK17B, OXER1, L3MBTL2, P2RX4, FOXA1, SKIL, UBE2G1, BPTF, MARK3, PSMC5, SETD2, LRRFIP2, SLC7A1, KIF9, ZNG1A, PREX1, MCF2L, TMEM258, RYK, LMF1, DHRS11, MN1, ALX4, CAMK1D, EXOSC1, PPDPF, SCARB2, AKR1B10, CWC22, NFATC2IP, TBKBP1, PROS1, PLEKHF2, CDC25A, KLC1, LRRC69, ZNF641, VEGFB, SLC35D3, SESN2, WWTR1, MAP2K5, LFNG, HIBCH, FES, RGS19, YPEL3, RNF187, RGS17, MBNL1, MAP3K3, CTXND2, CENPU, MANSC4, NPIPA3, ARID4A, PHB1, DTNBP1, TONSL, RPRML, KCNK17, CD101, ZC3H7B, CCN3, MRPL55, ADAMTSL3, PROCR, KMT5A, KCNK3, CALR, RSPO3, CAMP, ERI1, RNF123, ZFP64, ZNF10, HARBI1, RRP12, HSF1, ECM1, MFSD6, NEIL1, HOXC6, SULT1A2, SEZ6L2, AP3M2, CEP164, DSTYK, PCBD1, MEI1, TENT5C, GP1BA, APOLD1, TOX2, ZFYVE21, KCNJ11, NEGR1, ATP13A1, FRA10AC1, RBM6, ADGRB1, SARAF, CD8A, PFN2, TRAF3, TRPC4AP, PPM1G, BBIP1, TMEM219, ZNF625, NUPR1, IL20RA, AFAP1L1, ZNF503, DESI1, NUCKS1, SLC2A2, TMCC2, VCL, SBF2, MAP3K5, FGF5, NUDCD3, MAPKAP1, HDAC5, PDE1A, PIGW, EVI2A, NAGS, ZNHIT3, NCR3LG1, NQO1, SMUG1, CHMP4B, SNX31, SPPL3, XPO6, LDHB, CAMKV, JPH2, FADS1, MASP2, FABP2, FAM219B, ATRIP, CRYGS, PIK3CB, CD4, ARMS2, STBD1, C17orf58, ACTR10, MLF2, MILR1, DENND1C, MYO19, UBE2E1, SHISA4, ENPEP, RHOC, RAI1, CNRIP1, EIF4EBP1, GRP, MARCHF7, SGK2, GSAP, IPO9, SLC75A1, RNF4, NOTCH2, AP3S2, ISLR2, PLCB1, RASGRP1, SDHA, CNKSR1, CLCN7, FXYD2, ARPIN-AP3S2, MRPL18, FNDC4, DNAJC16, TP53INP2, SNTA1, PILRB, RTBDN, SETD1B, RTN4, PRIMPOL, ACSM6, GLP2R, DNAJC24, AADAC, GUCY1A1, SPNS1, C1GALT1, TLCD3B, CISD2, MTRFR, HELLS, IGF2, ZMYND12, RAB33B, RPAP1, CHST1, SRGAP3, TTC7B, ACE, INKA1, UBAP2, AMN, HDDC2, SCAMP2, MOB2, METRN, RALY, RNASEH2A, SLC30A2, BCKDHB, PPP1R3B, PTAFR, BLOC1S3, ERLIN1, IFI27L2, ARG1, ZNF799, SNUPN, CYP11A1, CPNE4, PABPC1, DNASE2, C10orf62, FBN1, PHF24, TM4SF4, CRTC3, TP53INP1, PDIA4, MAPK3, SLC25A15, NOX4, TRMT61A, TUFM, NAALADL1, FAM13A, NME9, LIMD2, PIK3R6, POLK, GAPVD1, MTRF1, SEPTIN12, FBXL6, CASTOR2, TMC8, TOMM40, LY75, MAN2A2, RSPH9, TLE1, ATPAF2, AHRR, KLHDC8A, TH, RPL39L, FOLH1, RUMY1, LTK, CCNE2, RMC1, KAT5, PDXK, RGS12, YTHDF2, KCTD13, C11orf58, ATP2B1, SGF29, KLHL21, NOMO1, DOCK3, ELOVL4, RAB11FIP4, HEY2, ZNF84, PVRIG, PGM1, DNAJC22, MOCS2, LPAR2, MAP2K7, CDC42EP1, CYP2C8, PTGFRN, PKIB, IP6K1, CFAP36, FERMT2, SH3GL1, APOC1, AKR1B1, SGSM3, NUP160, SLC4A7, ARPP21, DCAF16, SPRY2, TBC1D12, CREBL2, LOC124900467, RGS11, CCDC134, ULK1, FARSA, ZNF589, WIF1, NPC1, DDX19A, POM121C, RALB, SCHIP1, BCL2L11, SCN2A, UBE2T, PRSS3, C22orf31, SCAP, MGRN1, SLIT1, DEGS2, KDM4B, NPC2, DNAH10, INHBB, SLC4A2, CTSW, PLPP3, IGFN1, GTF2I, SHBG, TNFAIP6, ACAT2, BHMT, BANF1, SART3, PLN, FAM185A, TTC39A, H2AZ2, ICA1L, ARMC10, MRPS31, IL34, AKAP13, QPCTL, TMEM184B, ST6GAL1, PPCDC, MOV10, CPLX1, REEP3, CCDC47, LSM14A, BRMS1, BCAR1, HOXA5, VPS8, TMEM163, TSPAN3, CBLL1, TBX6, ERCC2, SPATA31H1, NPIPB9, KANK3, ACSL1, SAMD3, PSTPIP1, SZT2, CDKN2C, PABPC4, FSTL3, NCF1, ROGDI, BHMT2, DGKB, ARNT2, EFHD2, COMMD2, HIVEP3, PDCD6, RAB4A, CD79B, MYH7B, EMB, KL, SUGCT, GUK1, FCGR1A, MPHOSPH9, SLC25A35, G3BP1, IRS1, NAA80, CCDC154, HKDC1, PRUNE1, UBE2E2, ZNF691, PIP4P2, TTC17, NUDT16L1, IPO11, NMB, CELF1, EDEM2, SV2A, SREBF1, CCSAP, LRRC73, SLIT2, CBFA2T2, IGF2BP2, OMG, PLA2G6, MRC2, GXYLT2, LINGO1, OCIAD1, CSK, LSP1, TMEM178B, CELA2A, LAMA1, WFS1, IFT52, BEND7, EVI5L, INKA2, SNX15, G3BP2, ITPKA, CCDC88C, OIP5, RAB1A, MPV17L, PLEC, BORCS8, NAA60, PSMC3, NPRL3, ZNF605, SEC23IP, SLC4A1AP, SULT6B1, P2RX1, EML6, PHF13, PXMP4, PITPNM2, ARL6IP4, CDK2AP1, PDIA2, SLCO2A1, EIF3C, TACO1, ZNF140, FITM2, CEP85L, LTBP3, FMNL3, KANSL1, NFAT5, SNF8, NUDT2, LIPH, NF1, CHD4, ZFYVE28, VDR, AOC1, IL11RA, ASB2, GCDH, GLS, MUC4, UBA7, CCDC127, SAP18, ARPIN, RANGAP1, SNX22, MFHAS1, ACSS2, MED28, TDRD9, CACNB2, SLC12A8, ACSF3, ABCC9, RBM43, CELA2B, CTSS, DNAH7, FBLN5, WBP4, PLCE1, PLA2R1, GPATCH11, KPNA1, WDR90, WNT2B, LRRC10B, VPS25, FGD5, ATP2A1, COBLL1, STK33, B3GALNT1, MED23, SCD5, ADCY5, TRAPPC13, DRC3, EXOSC10, OPRL1, TRA2B, RETREG3, FAM174B, CAVIN1, PIGV, PLAT, ARHGAP19, RNF103, DRC12, GTF2IRD2B, ARHGAP42, PDXDC1, C1orf21, SCN3A, ENO3, EDC3, NFE2L1, SLC71A2, CYTH1, DCAF12, ELOVL1, C17orf114, NPIPB6, NUP133, FAM234A, TIE1, PLAU, WDR24, CCDC92, PILRA, CRY2, ZNF318, CYP1A2, NCOA7, IBA57, LONRF1, MACO1, HMGN2, JAZF1, FBXO38, PRAM1, TXNDC16, NDUFAF7, ZNF236, ZBTB46, TMEM176A, AGMAT, ADCK5, ANKRD28, IGFALS, RFWD3, GLYR1, ADAMTS14, DHTKD1, DVL3, PLEKHM2, TOP3A, HOXB6, TWIST1, FIBP, CPLX3, DDI2, INPP1, RRP1B, HORMAD2, LYLDT1, CDC37L1, NIPSNAP2, NAGLU, GIMAP5, MYO5C, INO80E, PALLD, G6PC3, ACOT7, SMC4, HMBS, ADRB1, CYP17A1, TTC21B, SFMBT1, COL27A1, PLEKHH3, HSD17B12, ITPR2, FNBP4, TCF7L2, MAN2C1, TOM1L2, MST1R, EYA1, BEST1, KIF24, ACO2, TRIM63, ANKLE2, TMEM87B, SACK1C, ACTG1, MACF1, FOXD4, PRR33, E2F3, TNS2, SETD5, ULK3, JMY, FAM167A, PDGFC, MYBL2, MRPL51, KIF6, ZNF703, CIB4, GGNBP2, KYAT3, ZZEF1, ANK1, CCL3L3, CYP2W1, TRIP6, SLC46A3, ZNF891, OGFOD2, HMGB1, BOLA2, SBK1, SOX8, ABHD17C, MPI, WASHC1, ZNF442, SOX15, CD52, CSPG5, CERS1, OAF, SLC41A1, TPCN2, ITCH, EIF4A2, DAND5, MGA, GPN1, ACHE, PRKAR2B, PHLPP1, ZNF638, GATAD2A, MASP1, PCDH17, NPIPB12, SMIM22, MEF2A, ZNF285, SENP3, GIGYF1, MAFF, SEMA3F, SEMA7A, FEN1, TNNT3, SYDE1, PRR15L, PHACTR4, TARS2, COPZ2, TAOK2, STK40, SNX33, NMI, L3MBTL1, THBS1, SNX32, GTF2IRD2, CDKL3, IMP3, INS, PPP1R1C, SREBF2, CKB, KPNA2, DHX58, FXR2, UBN1, SNRNP25, SLC38A11, KPNA4, TNK2, NOC3L, C2CD4B, ITPRID2, SWAP70, EP400, C17orf107, SH3TC2, NPEPPS, NKX6-3, NUAK2, PUS7, EIF3M, BAIAP3, HNF1B, MRPL35, PLB1, SNX17, PPL, ABCB9, CENPM, PRAG1, ZNF222, MICU2, RABEP2, DNM3, ICAM2, ANKFY1, SLC35F1, GTF2E2, IFT172, UBE2E3, METAP2, MTMR3, FSCN2, FOSL2, ZNF664, NKX2-2, DOC2A, CSRNP3, TM4SF1, NPNT, CRIP3, ASIP, PSMC3IP, PTPN9, UBL7, PABIR1, RNF13, EBF2, ARLN, EIF3CL, ISCA2, MTOR, NBPF19, GRN, PPP4C, MAP1LC3A, FGFR3, CCDC71L, NCKIPSD, DAPK2, SPG7, WBP2, BAG5, ESYT3, MSRA, MTFR1L, NAPEPLD, ALKAL2, SPEN, ANKRD11, BECN1, NRBF2, PTK2, SLC30A8, KCNQ2, PDE8B, F7, CLDN23, SULT1A1, CLN3, DHFR2, POC5, BOLA1, ARFGAP1, TAF12, CALCOCO2, MAU2, FBXL16, CEPT1, MTCL3, MAPRE1, GMEB1, CCNT2, MYO15A, CYBRD1, PURG, ZNF169, FURIN, HAUS6, NAB1, SLC25A33, HERC1, CNTNAP1, SLC24A4, WHRN, IFT80, UBE3C, EFCAB13, MAP4, PDIK1L, FNDC1, NPTX1, ADCY9, AMBRA1, TMEM236, EHBP1L1, MYO16, SMIM38, CRK, H2AC25, ZSCAN2, BTD, MOSPD3, MAPK8IP1, WDR73, TNS1, C1orf50, TERF2IP, SHROOM3, LCORL, SPDYE12, SLC39A10, HAAO, H1-7, OBSCN, CLEC18A, AMPD3, SYCE2, CLN8, RCC1, MED27, TMEM102, PAM, SYVN1, PIKFYVE, DUSP5, RDH14, EIF2S2, RABGAP1, CYP2C19, ZNF500, KLHL25, ANKDD1B, CHADL, RABEPK, MCRS1, WBP2NL, LAT, FBXO5, SLC22A3, TTC28, TMED2, TTLL6, TNKS, MSLN, CYP2C18, CDC20, DCAF7, WDR59, BRD3, STYX, CWF19L1, UBE2Q2, DOK7, SHISA5, AARS2, CREB3L1

Column: 41467_2025_67449_MOESM2_ESM.xlsx-Supplementary_Data_5-Unnamed_3
Genes (1098): PUS7, DHTKD1, ADGRB1, SULT1A2, KAZALD1, TFRC, TNNT3, SMIM38, GUCY1A1, MRPL51, FGF5, SKIL, STYX, ZNF891, CACNB2, ZC3H7B, DRC3, BRD3, SEPTIN12, KCNJ11, GTF2I, SEMA7A, P2RX4, RPAP1, BHMT2, PLEKHM2, WFS1, ACSM6, NIPSNAP2, SLC30A8, C17orf58, EYA1, MAN2A2, SOX15, H1-7, AGMAT, CCNE2, RPL7L1, CELF1, CDC42EP1, SMC4, FADS1, ARHGAP42, COL27A1, HORMAD2, RBBP5, FARSA, CCN3, DDX42, GPAT4, COBLL1, LIF, PPL, MAPK3, PDIA4, ALKAL2, SKOR1, MUC4, LRRC69, ZNF589, AKR1B15, RDH14, ACSF3, SERPINA3, CCDC71L, MRPL18, BAIAP2L2, ZNF664, CCDC127, CELA2B, LRP6, ADRA2A, ASB2, ZSCAN2, AP3S2, SPRY2, FAM234A, ARMC10, ULK1, GIPR, SETD2, NPC2, FBXO5, VDR, G6PC3, IFI27L2, BPTF, SYNDIG1L, PRDM8, PMPCB, NEIL1, FSTL3, HMGN2, DAND5, VPS8, KLHL25, PIK3R6, NPIPB9, CLN3, TLCD3B, TM4SF4, MED27, EIF3CL, SLC30A2, ZZEF1, AKAP19, RABGAP1, AMPD3, IPO9, INPP1, HADHA, SLIT1, MAN2C1, IFT52, P2RX1, ANK1, GPATCH11, ERLIN1, CRTC3, PRR15L, CSTB, STK33, CREBL2, PRIMPOL, NUPR1, MRGPRF, NCR3LG1, SACK1C, CENPM, KLHL21, TBC1D12, PPCDC, GPN1, SESN2, HOXC6, CAVIN1, CCDC62, FBLN7, HYAL3, SREBF1, NFATC2IP, PHF13, SULT1A4, H2BC18, EXOSC10, TSHZ2, MASP2, CRYGS, CYP2C18, CWF19L1, ITGB6, ZNF84, GRN, PLAU, IMP3, HARBI1, DHFR2, ACTG1, ATP5MC1, SEC31B, TMEM184B, NQO1, DESI1, CHPF2, NOMO1, PLPP3, CRHR2, LRRC73, DVL3, RFLNA, PTGFRN, UNC119B, CHD4, CASTOR2, FRA10AC1, GGNBP2, KIF9, EFHD2, RNF103, NYAP1, ABCC9, PLEKHG1, ZNF10, NEGR1, SNX22, MCRS1, MYO5C, SCAMP2, WIF1, JAZF1, ISLR2, PHACTR4, ZNF691, SGF29, FXYD2, C17orf107, ISCA2, KANK3, HAUS6, SLC24A4, KCNH6, ZNF169, NUP160, KANSL1, GAPVD1, TACO1, TUBG2, BRD3OS, PSTPIP1, MED8, G3BP1, BBIP1, LSM14A, METRN, PABIR1, SLC4A1AP, KMT5A, NCF1, MED28, TOP3A, BORCS8-MEF2B, RFT1, FBXL22, CEPT1, LIPH, C9orf43, HKDC1, CDK2AP1, CSPG5, SLC4A2, UBL7, PREX1, MRPL35, RAB4A, INKA1, EIF3C, GP1BA, PLEKHA1, CCNT2, NUDT2, RABEP2, SEC23IP, STAG3, MTRFR, MGRN1, ARG1, HYAL1, ENPEP, CCDC47, TYRO3, FGFR3, SLC39A10, SMUG1, CNRIP1, SH2B1, CSK, LINGO1, CNTNAP1, PDE1A, BMP8A, PFN2, IGF2BP2, TH, PLEKHH3, RPL13, BAG5, MRAS, SYCE2, RUMY1, RNF187, SLC7A1, RGS11, MYO19, TP53INP1, TUFM, PYGM, SNUPN, FITM2, MOSPD3, KIF6, TRIM59, ZNF500, ANKFY1, STBD1, HDDC2, EIF4EBP1, SARAF, GTF2E2, CD79B, ATRIP, H2AZ2, ZNG1A, FERMT2, CDC37L1, CELA2A, ERCC2, WBP4, MEI1, TMEM102, TXNDC16, TOMM40, ZNF638, LYLDT1, BRMS1, MTFR1L, HIBCH, CKB, LPAR2, CENPU, RHOC, TMEM258, TMEM219, BCKDHB, PHB1, IGFALS, MST1R, CD8A, PHLPP1, SHLD2, TIE1, PTK2, PYROXD1, GLYR1, NAA60, STAT5A, JMY, NAPEPLD, SNTA1, RNF123, SLC71A2, CALCOCO2, SCAP, NPNT, FAM219B, RETREG3, PLAT, REEP3, TONSL, SEZ6L2, METAP2, CCDC134, ARL6IP4, PRUNE1, TNS1, FAM13A, BDNF, TRMT61A, LMF1, IP6K1, PPP1R3B, KLC1, TRA2B, STRBP, MTCL3, ST6GAL1, KYAT3, ACOT7, SART3, SETD1B, CCL3L1, MPHOSPH9, ACHE, SCARB2, MYO18A, LRRC10B, TENT5C, LAMB2, VEGFB, EIF3M, GIMAP5, SEMA3F, ACTR10, FAM174B, WNT2B, L3MBTL2, PLCD3, IQCH, OPRL1, B3GALNT1, BHMT, NDUFAF7, BEND7, MAFA, ANKDD1B, BLOC1S3, NOC3L, POC5, CAMSAP3, TAF12, INPP5F, PBX3, SGK2, LTK, ZNF641, PALLD, MYEOV, FAM167A, BAIAP3, ALPK3, ARHGAP1, NUCKS1, PRAM1, SLC37A4, CCSAP, MYO16, MPI, MASP1, USP36, CYP2W1, ITGA9, UBN1, QPCTL, SIN3A, SCHIP1, ZNF799, PLN, TARS2, RSPO3, RMC1, DHRS13, PPARG, SLC22A3, BMP3, SBK1, SLC2A2, SLC9B1, KLHL42, OR10AD1, MOCS2, DNAH10, NCOA7, HMG20A, HELLS, IL11RA, SGSM3, STRADA, NOCT, FOLH1, PIGV, SLC46A3, PDILT, PIK3CB, HOGA1, ZFYVE21, RBM43, KPNA2, CPLX3, ACE, THBS1, DGKB, IFT80, NUDT16L1, TMEM87B, C1orf50, MFSD6, FCGR1A, SLC35F1, SLC35D3, HERC1, AFAP1L1, DOC2A, PILRA, CPLX1, GTF2IRD2B, UBE2I, GXYLT2, FNDC4, SMIM22, ITPKA, SMARCD2, ICAM2, ULK3, TAOK2, FES, EFCAB13, MYO15A, AARS2, PSMC3, DAPK2, WDR73, JPH2, AADAC, SLC75A1, SCX, NAGS, SWAP70, PPP4R2, OMG, PRSS3, CFAP36, TRPC4AP, C1GALT1, MTOR, DOCK3, HMBS, OAF, POLK, SRGAP3, NMB, MARCHF7, SNX32, TTC28, MAPKAP1, DCAF16, MYBL2, RCC1, MN1, CCDC197, ZNF148, FZD2, RTBDN, KIF24, SHROOM3, SLC39A13, ARPIN-AP3S2, PDXDC1, LDHB, C10orf62, CTSW, RAB33B, FOXA1, BTD, AKR1B1, MCF2L, STK17B, MILR1, CDC20, EIF4A2, NAALADL1, SPNS1, DTNBP1, CAMP, BANF1, GLP2R, F7, PIKFYVE, SAMD3, TP53INP2, RABEPK, SPG7, CAMKV, FMNL3, PLB1, MOV10, MAP6D1, ELOVL4, ARFGAP1, KDM4B, MAFF, FBXL6, RALY, RTN4, RPL39L, LSP1, ADAMTSL3, PXMP4, ELOVL1, HSF1, ARPP21, ATP2A1, SV2A, PDGFC, IGFN1, SHISA4, BCAR1, PVRIG, MROH1, ATG7, DNM3, ANKRD28, DCAF7, LRRFIP2, ARPIN, NCKIPSD, YEATS2, TOX2, ZNF625, MAPK8IP1, TMED2, DENND1C, MED23, CCDC154, SCN3A, NBPF19, ZFP64, SHISA5, ICA1L, SZT2, POFUT4, NUAK2, DDX19A, ABCB9, TDRD9, MSRA, NFE2L1, SLC20A2, TNFAIP6, PROS1, PDIK1L, MRC2, THAP3, TTC7B, RSPH9, SLC25A15, RYK, TRPS1, ANKRD11, IL34, WDR90, COMMD2, TMC8, PUS1, GUK1, ATPAF2, RASGRP1, FIBP, CCDC92, TMEM150C, LIMD2, PLEC, AMN, BOLA1, CHST1, UBE2E2, PREB, MANSC4, NME9, SMIM45, WASHC1, ACSL1, C2CD4B, MAU2, E2F3, WBP2, SCN2A, ATP2B1, CWC22, USP1, MSLN, AP3M2, C1orf54, MAP2K7, RASGEF1B, MAP4, GMEB1, RGS19, CISD2, NPIPB12, UBE2E3, DHX58, KL, TNS2, AMBRA1, CCDC12, SNX33, CREB3L1, ARNT2, CRY2, MEF2A, DHRS11, GALNT3, FBXL16, C1orf21, SMCR8, RNF4, KCNK3, ANKLE2, MAPRE1, NAB1, HMGB1, SULT6B1, WDR59, ACSS2, DNAJC24, IRF2BP1, TTC17, KCNQ2, N4BP2L2, APOC1, TRIP6, FSCN2, LCORL, FBN1, BHLHE41, INS, TRIM63, DNASE2, SLC4A7, OBSCN, CAMK1D, CTXND2, NRBP2, TWIST1, PRAG1, VCL, SAP18, CLN8, ABHD17C, AKAP13, EIF2S2, PABPC4, RANGAP1, RPP25, WHRN, NAV1, ATP1B2, CLEC18A, MANBA, NF1, FADS2, YPEL3, ZNF442, RSRC1, ALDOA, CYP1A1, UBA7, CBLL1, SLIT2, EDEM2, CPNE4, MAP3K5, GDPD3, CENPS, CYP2C8, PDE8B, ZNF703, CAST, IFT172, RBM6, POGZ, TRAF3, PCDH17, CRTC1, L3MBTL1, AOPEP, CD101, GLS, CYP2C9, NAA80, ECM1, LAT, SH3TC2, SOX8, FBXO38, KPNA1, NAGLU, ACAT2, ZNF605, ARMS2, MOB2, RAD51, GRP, NMI, CIB4, TNRC6B, SUGCT, TSPAN3, DENND5A, BCL2L11, TNKS, HIVEP3, LTBP3, SREBF2, GCNT4, CD52, FGD5, OGFOD2, LFNG, FOXD4, GCA, H2AC25, NDUFAF6, SAE1, MTRF1, METTL6, SPPL3, SH3GL1, GGT7, GIGYF1, ARHGAP19, FOSL2, BCS1L, RNF13, MYH7B, YES1, UBE2T, IGF2, INHBB, USP53, MICU2, HSD17B12, KREMEN1, SCN1A, NKX2-2, IRS1, ARLN, PABPC1, PURG, SLC38A11, ETV1, DNAJC22, MTMR3, TTC39A, UBAP2, EMB, SPATA31H1, PHF24, SCD5, FEN1, QRSL1, TBX6, DNAJC11, RAI1, POC1B, EVL, LY75, ZMYND12, FURIN, DDI2, TM4SF1, ADCY5, CYTH1, SYDE1, PPP4C, OIP5, PAM, ATP13A1, PIGW, CHADL, RPRML, FXR2, EML2, LONRF1, MFHAS1, PLEKHF2, RGS17, ADCK5, COG5, NUS1, FABP2, PLCB1, SNX17, KCNH2, MLF2, NFAT5, SACK1H, HEY2, RPS6KC1, UBE2D3, SLC25A33, BORCS8, RNASEH2A, MBNL1, VDAC3, BEST1, KPNA4, OSBPL11, CSRNP3, OCIAD1, SLC12A8, SETD5, ADRB1, RCC1L, CRIP3, CTSS, CYBRD1, PRKAR2B, UBE2E1, TMEM176A, ADAMTS14, SAXO1, CHMP3, UBE2Z, ZNHIT3, CYP2C19, STK40, ERI1, MRPS33, KCTD13, RALB, CHMP4B, IMMP1L, ENO3, PPDPF, C11orf58, ZNF285, EBF2, MAP2K5, EVI2A, DEGS2, SNRNP25, TERF2IP, BOP1, TBKBP1, WWTR1, ITPR2, TMEM178B, HOXB6, SRGAP2, XPO6, EML6, FNDC1, IL20RA, MGA, ARID4A, RRP12, GSAP, MRPL55, CHUK, DSTYK, HDAC5, LMO4, TTC21B, TIMM44, MACF1, OXER1, MAP3K3, EP400, GATAD2A, ALX4, NPC1, UBE2Q2, TPCN2, NPTX1, TNK2, TMEM163, CBFA2T2, CEBPZ, MSANTD1, XRCC3, UBE3C, SDHA, CLCN7, XKR6, TMCC2, TNIK, NPIPB6, RFWD3, FNBP4, AGAP5, CRK, BLOC1S2, MLX, IFFO1, SPEN, KLHDC8A, GIMAP8, PIP4P2, VPS11, CERS1, PGM1, THRAP3, ADCY9, ZNF236, NUDCD3, ITCH, MACO1, RAB1A, IBA57, DCDC1, NPIPA3, CYP1A2, DUSP5, CEP164, SECISBP2L, VPS25, DRC12, CALR, ZNF268, MRPS31, MAP1LC3A, C22orf31, SNX15, EHBP1L1, ZBTB46, COPZ2, TCF7L2, SNF8, WBP2NL, SULT1A1, NPRL3, BDH2, POM121C, DOK7, MPV17L, SFMBT1, PITPNM2, CITED2, BOLA2, KCNK17, YTHDF2, REPIN1, SLX1B, PTPN9, EXOSC1, PTAFR, RRP1B, ZNF318, NKX6-3, DNAH7, NOP58, CD4, SENP3, TTLL6, GCKR, AHRR, AKR1B10, MARK3, SLC25A35, EVI5L, LAMA1, NOLC1, GTF2IRD2, CEP85L, PPM1G, NPEPPS, ZNF140, RGS12, PDCD6, CYP11A1, C12orf43, PDXK, ACO2, CCDC88C, UBE2G1, CDKL3, CDC25A, ZNF222, G3BP2, NRBF2, IPO11, PLCE1, POLR2J2, EDC3, PCBD1, ITPRID2, NUP133, BECN1, APOLD1, NOX4, GCDH, KAT5, HOOK2, SFXN2, INKA2, CYP17A1, ZFYVE28, PDIA2, ROGDI, PILRB, ESYT3, ASIP, PKIB, TOM1L2, AOC1, HNF1B, FBLN5, PLA2G6, RAB11FIP4, PRR29, SLCO2A1, CNKSR1, ZNF503, NOTCH2, SYVN1, TRAPPC13, FAM185A, PROCR, GNB2, DCAF12, SHOC2, DNAH17, EXOSC6, ZNF707, SHBG, PSMC5, PLA2R1, MST1, DNAJC16, CDKN2C, SBF2, DMGDH, CLDN23, HAAO, FRAT2, TLE1, SNX31, MTNR1B, HOXA5, CEP68, SLC41A1, TMEM236, PPP1R1C, MADD, WDR24, INO80E, PSMC3IP, COA8

Column: 41467_2025_67449_MOESM2_ESM.xlsx-Supplementary_Data_6-Unnamed_2; 41467_2025_67449_MOESM2_ESM.xlsx-Supplementary_Data_6-Unnamed_3
Genes (70): AOPEP, ATG7, ADCY5, PABIR1, SHLD2, WBP2, PHB1, G3BP2, CITED2, CNRIP1, RSRC1, RDH14, TWIST1, CRHR2, DNM3, GCA, MTNR1B, SYNDIG1L, TH, PDIA4, CYBRD1, GRP, E2F3, SART3, BDNF, PFN2, FGD5, ALKAL2, HMGB1, NKX2-2, DVL3, FSTL3, CSTB, PKIB, MASP1, LSM14A, PREX1, PCDH17, CYP2W1, STK33, SLC25A33, TRAPPC13, NPTX1, PHLPP1, LTBP3, SLIT2, MED27, BEND7, FXYD2, PTK2, SLC30A8, LAMA1, HNF1B, NOX4, RASGRP1, C2CD4B, LRRC10B, TCF7L2, HKDC1, ADRB1, CDKL3, CLEC18A, PDILT, ARPP21, CRK, ADGRB1, USP1, SAMD3, MEF2A, NPNT
